Gene lists read by software from the paper's tables and supplementary files (Rummagene). Names were converted to human gene symbols, whatever the organism studied; row order is not kept.

Genes (15): IL2, IL13, IL4, IL10, IL1RN, IL5, IL7, CCL2, CXCL10, VEGFA, IL15, IL9, CCL5, IL6, IL17A
Column: MCO2-6-e70179-s001.pdf-2-Unnamed_0; MCO2-6-e70179-s001.pdf-3-Unnamed_0

Genes (9): IL17A, VEGFA, IL13, CCL5, IL5, IL4, IL1RN, IL10, IL2
Column: MCO2-6-e70179-s001.pdf-4-Unnamed_0

Paper: PMC12019875
